Source: Rummagene, which extracts columns of genes from supplementary tables. Genes are given as human symbols even where the study used another organism, and not in the table's order.

Genes (6): LRP1 MTDH MEF2D PHACTR1 ASTN2 TGFBR2
Column: 1471-2350-15-38.nxml--Gene
Caption: Three of the selected SNPs, rs3790455, rs**1**  Eight SNPs analyzed for association with migraine in a Swedish population-based cohortPRMD16MEF2DTRMP8TGFBR2PHACTR1MTDHASTN2LRP1

Paper: PMC3986694
